Paper: PMC7655956
Source: Rummagene, which extracts columns of genes from supplementary tables. Genes are given as human symbols even where the study used another organism, and not in the table's order.

Column: 41598_2020_Article_76626.nxml--mRNA
Caption: cancers derived from the TCGA dataset. On univariate Cox regression analysis, mRNA expression of 5**3**  Significant correlations between mRNAs and overall survival time of LHPSCC and its validation in HNSC patientsUnivariateHR (95% CI)MYLPFTSTA3CALML5RALYTYMPPCHLA_AHLA_CSTK25
Genes (7): TYMP, PC, GFUS, CALML5, RALY, MYL11, STK25
